Paper: PMC3416766
Source: Rummagene, which extracts columns of genes from supplementary tables. Genes are given as human symbols even where the study used another organism, and not in the table's order.

Column: pone.0042882.s007.xlsx-Table_S4-Unnamed_3
Caption: RefSeq; Black and red circles – Genes homologous to SDRNA and SDRNA2 probes, respectively (**Table S4**)  SDRNA probes with homology to RefSeq genes. Probes were BLASTed against Human RefSeq. Probes with at least 50% nucleotide identity are listed.(XLSX)  Click here for additional data file
Genes (49): ACVR1B ADRB1 ANKRD13B AR ARRB1 ASTN1 BCR CLEC2L CMTM4 CSNK1E CXXC4 EXOC3 FBLL1 FMR1 GPR180 GRIN1 GRK3 GTF3C4 HEATR3 ITPR3 KAT2B KCNK3 KCNMB4 KHDRBS3 KIF3B KRR1 LIMS1 LMTK3 MAP3K10 MAP7D2 MAZ NIPA1 PAPPA PCSK6 PEDS1 PLPPR3 PLSCR3 SELENOS SETD1A TBX20 TEX101 TMEM8B TOLLIP TPM4 UBE2M UNC119B VGF ZMYND19 ZNF628
